Paper: PMC3052296
Gene lists read by software from the paper's tables and supplementary files (Rummagene). Names were converted to human gene symbols, whatever the organism studied; row order is not kept.

Column: v1.xml-Table_2-Target
Genes (12): DICER1, NFIB, MICB, MAF, CXCL16, BCLAF1, THBS1, BBC3, SPI1, TNFRSF12A, TCEAL1, SMAD2
